Source: Rummagene, which extracts columns of genes from supplementary tables. Genes are given as human symbols even where the study used another organism, and not in the table's order.

Genes (7): MAPK9, CDK6, PIK3CA, GAPDH, CCND1, TP53, BCL2
Column: mmc1.docx-0-Primary_antibody

Paper: PMC8640735
